Paper: PMC5516306
Source: Rummagene, which extracts columns of genes from supplementary tables. Genes are given as human symbols even where the study used another organism, and not in the table's order.

Column: 13287_2017_625_MOESM4_ESM.xlsx-Sheet1-Unnamed_1
Caption: cocktail and VC groups compared to the corresponding level in primary uncultured cord blood CD3**4**  Primer sequences for RT-PCR and qPCR. The detailed primers used for the detection of HSC specific gene expression and signaling pathway key and target gene expression. (xls 11.5 kb) (XLSX 11 kb)
Genes (15): ALDH1A1 CCND1 CD34 CD44 CXCR4 FZD2 HES1 HES5 HEY1 HPRT1 KIT LEF1 MYC PROM1 THY1
